Paper: PMC1779385
Gene lists read by software from the paper's tables and supplementary files (Rummagene). Names were converted to human gene symbols, whatever the organism studied; row order is not kept.

Column: ar1965.nxml--Gene
Caption: to detect mRNA of BMP, matrix proteins, and inflammatory cytokines (primers and conditions; Table **1**)  Primers for RT-PCRGAPDHActinCOL1A2COL2A1COL3A1COL10A1AggrecanTGF-β1BMP-7BMP-2FGF-2VEGFIL-1TNF-
Genes (8): COL10A1 COL1A2 COL2A1 COL3A1 FGF2 GAPDH IL1B VEGFA
